Source: Rummagene, which extracts columns of genes from supplementary tables. Genes are given as human symbols even where the study used another organism, and not in the table's order.

Genes (278): TM6SF1, EIF1, DYNLL1, LGALS12, ENKUR, SECISBP2, ANXA7, TUBB1, HNRNPC, ARPC1B, MYL6, GNAS, RAP1B, PF4, COX6B1, RDH11, PTMA, NT5C3A, TALDO1, TSC22D3, BEND2, CAPZA2, CD36, ARF1, NDUFA6, LEPROT, FAXDC2, UBA52, FTL, VPS28, C11orf58, CTSA, ENO1, TRAM1, SNX3, RBX1, PFN1, EIF5, TMEM106C, RGS18, ALDOA, RAB4A, GAPDH, NDUFA1, MORF4L1, HACD4, SKAP2, RABGAP1L, WDR1, PAIP2, PSAP, RAB27B, TMBIM1, SH3BGRL, ZNF185, PCGF5, OAZ1, TLK1, GTF3C6, PYGL, PPIA, SRGN, MLH3, PKM, SAT1, ATP6V0E1, PRDX5, TAGLN2, PARK7, SSR4, NDUFAF3, PDLIM1, TMBIM6, LYPLAL1, ABI1, COMMD7, NFE2, FBXO7, DEK, CALM1, SEC14L1, TIMP1, NAPA, MPP1, STXBP2, ARHGAP18, VAPA, VEPH1, ARLN, RAB11A, OSTF1, MOB1A, ATP6AP2, TPM3, LTBP1, CARD19, PGK1, EIF4G3, BRK1, PPBP, ITGA2B, DNAJB6, FXYD5, THOC2, GRAP2, CELF2, VDAC3, GDI1, CALM2, MEIS1, ARHGDIB, CD63, TMEM50A, MSN, SSX2IP, GUCY1B1, TLN1, SVIP, FERMT3, RPL15, WBP2, ZFAND6, YPEL5, GSTO1, TBXAS1, ADIPOR1, RAB8A, SERINC3, PTGS1, ACRBP, ADD3, GFI1B, TSC22D1, SELENOT, RGS10, CD9, CDC42, PTP4A2, PBXIP1, RPLP1, DAPP1, EMC3, YWHAZ, TREML1, LCN2, MAP1LC3B, UBL5, PIP4P2, UQCRH, ALOX12, GMFG, PRDX6, DAD1, CAP1, STMP1, H2AC6, LSM1, ASAH1, PABPC1, CD99, TUBA4A, HMGB1, TPT1, MYL12A, ACTB, ATP6V1E1, FYB1, SERPINB1, LIMS1, IQGAP2, SCP2, MAGED2, CAPZB, MAP3K7CL, SCFD2, BECN1, CHD1L, LAMTOR1, SEPTIN7, CLU, TMEM40, ZCCHC17, TMSB4X, H2BC12, TPI1, HGD, UIMC1, BIN2, SRP14, PCMT1, BEX3, SPARC, B2M, PGD, ZFAND1, SH3BGRL3, ACTR10, TMEM219, CAMTA1, ACTG1, ACP1, ETFA, CAVIN2, HIGD1A, SKP1, MYLK, COX4I1, ARPC5, ARPC3, UBE2D3, KIF2A, CCNDBP1, NCOR1, RSU1, RPL4, ATP5F1E, MYL12B, ANAPC5, CMTM5, CRBN, HNRNPK, AP2M1, CYB5R1, DERA, NAP1L1, OST4, POLR2G, TAX1BP1, MTPN, MFSD1, YIF1B, PGRMC1, COXFA4, GABARAPL2, FCER1G, UXS1, NEXN, CALM3, PRMT2, ARL6IP5, RIOK3, PCNP, LDHB, ARPC2, NUTF2, PLEK, YWHAE, ESAM, ISCU, DAZAP2, CLIC1, ELF1, GPX4, PSMB8, BANK1, SNCA, ARL8B, BCAP31, PRRC2C, RHOA, ACTN1, CUX1, WIPF1, MAX, DYNLRB1, CTTN, SEPTIN11, HLA-E, HNRNPA2B1, BNIP3L, MINDY1, SDCBP, MARCHF2, STAT3, DAB2, UBAC2, GNG11, IFRD1
Column: DataSheet1.docx-0-Gene_ID
Caption: Click here for additional data file

Genes (260): PBXIP1, EIF1, LIMS1, RAP1B, CCNDBP1, RABGAP1L, UBL5, BEND2, C11orf58, ACTR10, GUCY1B1, ARL8B, GFI1B, RHOA, PPIA, SNX3, CAPZA2, ALDOA, NAPA, WBP2, SSR4, MTPN, LGALS12, LSM1, DAB2, HNRNPA2B1, LTBP1, CMTM5, YWHAE, ACP1, RSU1, EIF5, GNG11, SPARC, SKAP2, FTL, SH3BGRL3, CUX1, BEX3, TAGLN2, ITGA2B, TMEM219, CD36, RBX1, CAP1, ACTG1, MAX, LDHB, HIGD1A, SDCBP, UBAC2, TMEM40, ISCU, TIMP1, GMFG, HACD4, MFSD1, VDAC3, CD63, BRK1, PGRMC1, PCGF5, SCP2, TMEM50A, YWHAZ, PPBP, NAP1L1, SRP14, PYGL, ENO1, ATP6V0E1, MAP3K7CL, LEPROT, TPM3, VEPH1, NDUFA6, PDLIM1, NCOR1, THOC2, OAZ1, NUTF2, ABI1, ACRBP, UIMC1, RPL4, EIF4G3, CAVIN2, GAPDH, TPT1, PIP4P2, IFRD1, ANAPC5, AP2M1, PSAP, ESAM, TSC22D1, CTTN, SRGN, VAPA, STMP1, PRDX6, RAB8A, ACTB, UXS1, OSTF1, CHD1L, LCN2, TRAM1, ATP6V1E1, DYNLL1, TMSB4X, WIPF1, FCER1G, GNAS, SEC14L1, SCFD2, PAIP2, MLH3, IQGAP2, RAB27B, MINDY1, MSN, SAT1, CYB5R1, FBXO7, ARPC5, YIF1B, TMBIM6, DYNLRB1, RAB4A, BIN2, PRDX5, TLK1, DERA, ZCCHC17, DNAJB6, ACTN1, RIOK3, PCNP, SECISBP2, SH3BGRL, ASAH1, PKM, ARPC3, GPX4, PGD, ADIPOR1, CELF2, PARK7, PRRC2C, DAZAP2, KIF2A, PLEK, ARHGDIB, MPP1, PF4, GDI1, SERINC3, STAT3, ATP6AP2, ARPC1B, GABARAPL2, ARL6IP5, PTGS1, HNRNPK, CTSA, POLR2G, TMEM106C, BCAP31, B2M, MAGED2, RPLP1, ENKUR, LAMTOR1, PTP4A2, RGS10, MEIS1, CRBN, ETFA, MYL6, HNRNPC, CLIC1, FXYD5, PFN1, STXBP2, DAPP1, CAPZB, CAMTA1, CALM2, GRAP2, CD9, RGS18, DAD1, TALDO1, GSTO1, NDUFA1, BANK1, MYLK, ADD3, ANXA7, HMGB1, HGD, UBE2D3, SKP1, NT5C3A, TBXAS1, TREML1, PSMB8, WDR1, SSX2IP, OST4, CALM1, NFE2, DEK, VPS28, SVIP, FERMT3, ELF1, CDC42, PRMT2, FYB1, CALM3, ATP5F1E, TUBB1, CD99, CARD19, BECN1, RAB11A, NDUFAF3, ARPC2, TAX1BP1, RPL15, PGK1, MYL12A, ALOX12, SERPINB1, ARLN, SELENOT, NEXN, TSC22D3, HLA-E, COXFA4, MORF4L1, MAP1LC3B, FAXDC2, EMC3, UBA52, GTF3C6, ZFAND1, ZFAND6, TM6SF1, TPI1, MYL12B, ZNF185, LYPLAL1, RDH11, PCMT1, COMMD7, YPEL5, BNIP3L
Column: DataSheet1.docx-0-Gene_symbol
Caption: Click here for additional data file

Genes (7): OAZ1, B2M, GNAS, YWHAZ, ACTB, PTMA, GAPDH
Column: DataSheet1.docx-2-
Caption: Click here for additional data file

Paper: PMC9234127
